Paper: PMC6215657
Source: Rummagene, which extracts columns of genes from supplementary tables. Genes are given as human symbols even where the study used another organism, and not in the table's order.

Column: 12859_2018_2437_MOESM2_ESM.xls-Sheet1-Unnamed_2
Caption: regulated in different directions by the sign of the statistic aGRP. Totally, aGRP called **2**  Table S1. List of 1104 DEGs identified on the three lung cancer data sets with negative aGRP statistics. (XLS 327 kb)
Genes (1094): PPP1R3C ADRB2 LIFR SPRING1 CBX7 CES1 NDN PGS1 DOCK9 CALCOCO2 SLPI ARHGAP25 HSD17B6 CCN5 ALDH1A1 TIE1 GIMAP6 CTSO STX11 VIPR1 ANXA6 ZBTB16 LITAF PROS1 FXYD6 GPC3 CCDC68 TREM1 PLSCR4 GAS1 CDH13 TEK INPP1 NFASC AIF1 EPB41L2 ST6GALNAC2 VASH1 EIF1 ST6GALNAC5 ROR1 CPB2 SLTM WWP2 TRAF6 FAM110D HPGD FYN RRAGA APOBEC3A CDADC1 ASPA TBX4 HIF3A DSTN ROBO4 JUN PKNOX2 BMX LMCD1 EHD1 GATA6 TBX3 KIAA0040 HEG1 CST3 TSC22D1 HSPB6 NR4A1 PAFAH1B1 CLU RGL1 ITPR1 SLA HBB GIMAP4 NLRP3 VAMP3 WBP1L PMP22 PPM1D ITPRID2 TNFAIP3 HDAC4 TCEAL2 PKD2 FHL5 CRYAB MT1E EDNRB CPQ EDN1 MTMR6 RGS2 SEC14L1 EDEM1 MEOX2 ADAMTS1 ACTG2 TSPYL1 SPOCK2 PTGIR PPM1F ABLIM1 FBXW4 FOSB PLPP3 CCN2 PDLIM2 RRAS SCN7A APBB2 SORBS1 ZBED2 PTGDS MPDZ MAGEH1 RPS6KA2 EGR2 S100A3 RCL1 MCAM EIF1B C4BPA OSBPL1A NFKBIA LRP1 ACADL CAT EFEMP1 SUSD6 GADD45B ATP6V0D1 VPS26A RNF38 STOM CA2 COL4A5 ALDH3A2 CD302 LTBP4 CSF3 CITED2 OPTN TBX2 TNFSF13 GABARAPL2 MAF ALOX5 CCND2 NOTCH4 CA4 TPST2 BDH2 MAPRE2 KLF11 NCF2 HOXA5 KLF9 IFT57 FABP4 HSD11B1 ADARB1 IL33R CD69 RNF11 NDRG2 TOR1AIP1 DES GPRC5A AOAH C1QB CLXN SMAD6 TMEM74B BTG2 RIPOR1 DACH1 LDLR EMCN MAGI2 FPR1 CLEC2B FAM53B ATP6V1E1 LAMP3 PLCL2 KIT HBEGF CD9 CSF2RB VSTM4 ICAM4 THEMIS2 APOBR ANG CNTN6 ITGAM SOX13 PRF1 GJA5 PIAS1 AGTPBP1 CLDN5 SULT1A2 NR2F2 CYP3A7 FKBP1B TMEM243 KL WWC3 FBXL5 SLC31A2 BMP2 ARID5A ARHGEF6 TCF7L1 REEP1 LHFPL6 ADA2 LST1 PPARGC1A RCBTB2 S100A12 FZD4 TNFSF12 RUNX1T1 HEY1 LMOD1 DNAJB4 ID3 ABCB1 FNBP1 TMEM109 TMOD1 SETD3 GOLGA7 TNFRSF14 GZMH DAAM2 TBXAS1 ADIRF SRPX NLRP1 LEFTY2 JAG1 TMT1A TARP ALOX5AP MSMO1 ITPKB STAT5A JAM3 REM1 HSPB7 FLT1 IRF1 SLC35A1 SELENBP1 AHNAK INPP5A PITPNA CAV1 GIMAP5 BTK SFRP5 TNFAIP1 VAMP2 ADGRF5 EOGT PENK TRIM22 RPL15 CARD9 ADD1 TNXB PLAGL1 ETS2 STX7 BMP6 ADAMTS8 LAMB1 MYOC EML1 SYDE1 ZNF331 SESN1 SLIT2 CCL18 SERPINB6 TM6SF1 MFNG PCOLCE2 COBLL1 SETMAR NCOA4 TBC1D2B ZHX2 GPD1 MAP3K4 STAT5B KRT4 THBD TNS3 SLC27A3 NRGN TAGLN SDCBP FAM107A CHSY1 ADGRE1 GAS7 CD52 AGTR1 ARHGAP15 WNT11 KMO ADGRB3 GRN MEIS2 RASSF2 QDPR FBP1 PDGFRB GFOD1 MAOA OLFML1 PPARG PDZRN3 GPX3 SH3BP5 RAB8B AGER CD55 SLC15A2 CAPN3 KIF1C PLCG2 FXYD1 AQP9 HCK TYRP1 WWC2 SVEP1 RHOBTB2 NAV3 NFATC1 MYOM2 SATB1 HERC1 LYL1 HSD17B4 LTC4S ITGA5 SMAD7 EFCC1 TGM2 FCN1 CCDC25 CCR1 EFNB2 EFEMP2 TUBB6 PDLIM1 CIRBP PTPRN2 PTGFR CALCOCO1 PILRA CD36 VLDLR MYL9 SLCO3A1 FOLR1 ARHGEF15 VAMP5 GNLY GLRX PGC SEMA6A MS4A2 RGN SOX17 MGP AOX1 COBL OMD BICD2 PDGFRA SGCA LTA4H HDC SLC6A16 CDKN1C ACKR1 C1QA TRIOBP ADD3 CCN1 SEMA3G RBP1 EGR1 F8 PAPSS1 SERPINB9 KCNJ8 PRG4 APOL3 DNASE2B DYNC2H1 PPBP LDB2 CLIC2 S100A4 PODXL NDEL1 RASIP1 RAPGEF4 ID1 MAST3 ADCY9 TSC22D3 MAK SERINC1 RUFY2 ASGR1 EPM2A SELE ERMAP SNX1 STXBP6 MATN2 MACF1 PKIA RELN BST1 FBXL7 WNT2 ISCU REEP5 WIF1 FOS TGFB1I1 NCOA1 LRRC32 KLRB1 IER2 ITM2B NFIL3 ANGPT1 FBLN1 MID1IP1 STAT6 TMBIM1 VWF ARHGEF3 KLF4 ALDH2 HEBP1 TGFBR2 PHACTR2 SOSTDC1 DUSP1 CD44 RASL12 PHF11 SPI1 TASOR ITGA6 SYNE1 ADAMTSL3 SSBP2 CACNA2D3 TBC1D2 RAMP2 SLC24A3 DRC3 ABCA3 LEPROTL1 MFAP3L KLF2 ALDH1A2 PRKCZ HEY2 IQSEC1 P3H2 FMO2 MYH10 COX7A1 FHL1 CLDN18 STX2 ITK CYP4B1 ADH1B FOXF1 CSPG4 PTPRC UBL3 CRISPLD2 ABCA6 GJA4 CTIF TSPAN4 MYO1F FCHSD2 NECAP2 FRY RAPGEF3 RNASE4 FCER1G MYOZ1 FCER1A VGLL3 STX8 PPP2CB DENND2A TSC1 WASF3 CACNB2 MYH11 CRTAC1 NRN1 C7 GNG11 ZHX3 TSPAN9 TACC1 CSDE1 ETV1 DPYSL2 CFD IGFBP7 MMP28 BCL2 TRAK2 BCHE MYCT1 RAMP3 NES TRPV2 CXCL12 REV3L ZFP36 ARNT2 PLK3 UTP14C OLR1 SOCS2 ADIPOR2 CDO1 PLCL1 TCF21 CAMP SMARCA2 TGFBR3 PDK4 ABCG1 MAP3K8 TMEM9B GPM6A IRS2 BACE1 LILRB2 PIK3R1 SFTPC CCND3 TMEM100 ULK2 ZFYVE16 ABHD17A LRRN3 N4BP1 PECAM1 APOC1 EGFL6 NTRK2 MEF2C PPT2 TNS2 WBP4 SCARF1 SASH1 C5AR1 RAI2 EIF4EBP2 TSPAN12 EDNRA HCLS1 SELENOP CTSF PDPN JCAD MME SLC6A4 FCN3 ANXA3 PDXK HEPH TMEM87A KLF6 PELI2 CLEC4A BNIP2 GARRE1 HYAL2 ARRB2 ITGA10 KLRF1 SRF STARD13 CDH19 F11 GDF10 GABARAPL1 SIDT2 FILIP1L IRAK3 CTSW COLGALT2 STAC TJP2 GSTA4 CDC42EP2 NR4A2 ZFPM2 FBXO7 CTDSPL IL7R ABCG2 P2RY14 NCALD ENPP2 KLHL3 PPP1CB PLPBP MAL ABHD6 IQGAP2 HLA-E PDE8B MEIS1 OSBPL11 IFT88 TXNIP ECM2 RRAD CETP ZYX LAMA4 RASSF1 CAST CRIP1 CEBPD SLCO4C1 CLIC5 CD53 MSR1 SGCD NINJ2 CX3CL1 RTN1 FRMD4B SCARA3 RAB11FIP1 CD58 ANK2 TNFSF10 CRBN OSTM1 RMC1 LAT2 HYAL1 ALDH3B1 CSRP1 PACRG IL18R1 HPS5 GPA33 LMO2 WDR7 MYRF CD81 APOLD1 CA3 RGS3 SLCO2A1 GHR MPP1 UNC13B STK10 EMP1 TMEM255A LIMS2 PHF2 GPR65 DYNC2LI1 MARCO BMP5 LAMA3 KBTBD11 PLA2G1B KCNA5 SDC2 DUSP22 KLRD1 LCP1 WDR37 CDH5 C1orf54 TLE4 FCGRT STARD7 CAVIN2 PRELP ELMO1 CRY1 JAK2 ID2 DEPP1 SFTPA2 GPD1L MS4A4A SLC1A1 NEK7 KDR LYZ GSTM5 CACNA2D2 DDC GAS6 JAM2 SEMA3B CEBPB UPK3B CTSH BCL2L2 HLA-DPB1 IL3RA RNH1 ATP6V1B2 SH3GL3 ZC3HAV1 ZDHHC14 DENND3 ATF3 TBC1D4 TNS1 MAOB SGCE CCDC28A FCGR3B NXF3 COLEC12 MORF4L1 YPEL5 SLC14A1 SLIT3 CHRDL1 LPXN DCN S100A8 SEMA5A ENG GAPVD1 TIMP3 SOX18 PTPN21 TNNC1 FXYD3 CDC40 C1orf115 FLRT3 IRF8 NEDD4L EPAS1 IL15RA C1orf21 KHDRBS2 ICAM2 C14orf132 SRGN RDX PPP1R15A ITM2A ASAH1 SCEL NKG7 PLA1A SCGB1A1 CCL23 CNN1 ADGRL2 CFTR CARD8 P2RY13 CD37 UST AVPI1 GPM6B AFF1 CYB5R3 IL1R1 ARHGEF10 TMEM47 NXPH3 CD83 BTG1 NOTCH1 DPEP2 SLC7A7 HIGD1B SLC18A2 ANKRD1 SH3BGRL HBD ISCA1 EHD2 RXRA FARP1 ANXA4 CAV2 SLC39A8 IFI30 SFTPD CLEC1A TAL1 ARRB1 ASTE1 GALC PRX DMBT1 NUPR1 ETV5 LAMC3 FSTL3 CPA3 OTULINL CX3CR1 FGFR4 AQP1 SYT11 ACACB NEBL CD34 SACM1L PLCE1 SNCA FMO3 MSRA LMBRD1 PTPN6 PTGER4 IL18RAP JUND CPVL SGCG OLFML2A SLC66A2 COL13A1 ID4 C2 AK1 LEPR PLN ECHDC3 PPP1R16B SPARCL1 TBC1D9 VEGFD IDI1 GIPC2 RIN3 TJP1 BAALC RNF130 IL33 RARRES2 GCHFR CASQ2 TEX2 MMRN1 NOP53 CTDSP2 ACP5 SH3GL2 AOC3 KIAA0513 ATP1A2 CHN1 LCAT MFAP4 CD163 FOXF2 PIK3C2A ANKS1A TYROBP TINF2 TPK1 TGOLN2 EVL HECA ARMCX1 KLF10 HSPB3 MNDA RHOB HSPB8 LPL DKK2 HMGCS1 TPSAB1 FAM8A1 CLEC3B CORO2B TSPO AQP4 CCNL1 PDE4D HSPB2 HSDL2 MKNK2 LY86 CAVIN1 OGN FEZ1 PGAP4 SERPING1 BTBD3 MMRN2 SLC15A3 NDRG4 TSPAN7 MYLK PYCARD IL10RA RGS9 SNRK EPB41L3 KCNK3 TPPP HK3 SLC2A3 ANOS1 IL11RA NCAM1 CYRIA PPP2R5A KLK11 NBL1 PTGIS NEDD9 GSN DKK3 LZTFL1 KCTD12 NR3C2 MAFF GRK5 PIP5K1B RASGRF1 GMFG HOXA4 HPCAL1 CSTA ITGA4 RPGR ARHGAP29 NR5A2 DNAI2 CCDC69 PTPRD ADGRG6 LBH ACVRL1 PSIP1 VSIG4 ABCA1 TCF4 PLAC8 PLA2G4C HLA-DRA FUT1 JAK1 ANKRD46 PTPRM IL6 GYPC TFRC PKIG WFDC1 MT1M CTNNAL1 VPS4B DAPK1 IL16 ZNF423 ABCA8 GNAQ F10 STON1 CALCRL BTN3A3 PRCP FLI1 ADGRL3 PCDH12 GATA2 OLFML3 ZZEF1 NME5 IL20RA PRKD1 CYB5A COL4A3 PXDC1 DNASE1L3 RBP4 C6 PRKCH ABLIM3 C8B EVI2B FBLN5 IFNGR1 PCSK5 DPT GAB2 FYCO1 FGR LILRA2 CFH SELP DUOX1 CAMK2N1 PTPRB CYP27A1 WFS1 RETN DYRK1A TNFRSF1B MTARC2 SLCO2B1 CLIC3 MYD88 EPS15 ZNF106 NMRK1 SYNE3 CAVIN3 JUNB LAMA2 KLK10 RIN2 DOK2 PAPSS2 PLA2G3 DIXDC1 CLEC10A PDE2A B3GALNT1 VCL STX12 DOCK2 ARHGAP24 DAPK2 LMO7 EGFL7 STARD8 TEX14 A2M MXRA7 PZP CD247 HLF CRY2 CRIM1 EGLN2 RGS13 CSF3R ST7 SAMHD1 ARC TLR4 AKAP11 PDLIM3 SARAF CASP1 LRRC36 RGS5 CXCL2 TRPC6 PCDH17 NR3C1

Column: 12859_2018_2437_MOESM3_ESM.xls-Sheet1-Unnamed_2
Caption: regulated in different directions by the sign of the statistic aGRP. Totally, aGRP called 202**3**  Table S2. List of 869 DEGs identified on the three lung cancer data sets with positive aGRP statistics. (XLS 263 kb)
Genes (859): LDHC GNL3 SPAG4 CDCA3 MMP1 IGF2BP3 DNMT1 ARHGEF16 MCM2 AURKA RER1 MDK TNFRSF21 DNMT3B KCNK1 SCRIB SLC35A2 MRPL15 BRCA2 ITPKA FADD RACGAP1 AURKAIP1 MTIF2 SPP1 EXOSC4 CDC25C PTPN3 CBX4 GALE BCL9 LDHA RECQL5 CCNF NUSAP1 DCBLD2 CDKN3 MRPL24 GYS1 ATP6V1C1 SDC1 SIX2 ADORA2B NUP43 PSMD12 FKBPL FLAD1 AUNIP MEA1 CENPF BIK CTPS1 MAP2K2 H2AX RITA1 H2BC12 TRAP1 COL1A1 TIAL1 B4GALT3 FASTKD4 GPI MTHFD1 ZNF212 PAIP1 PRMT3 CABYR YIF1A KNTC1 MELK RPN2 DDX41 NADK CCN4 NEU1 SDHA POLR2J ZFPL1 CCT6A CDK5RAP1 NR2C2 SEC24D ATP5MC1 STK39 PRRC2A ZDHHC13 EXO1 EPRS1 CAPN15 INA AK2 ENO3 R3HDM1 CCT5 HEATR1 PRSS22 RPL39L DDX11 SRP19 BAK1 PHKA1 HYOU1 DDOST SLC2A1 MMP11 HELLS ASCC3 MEN1 MRGBP POLR3K TSLIG3A APEX2 CHPF NKIRAS2 POLD1 TFB1M SEC61A1 DAP PODXL2 POLD2 MRPL3 TAF6 ARMCX5 TAF4 TMEM106C RNASEH2A FHL2 OIP5 RXYLT1 NKRF LYPLA2 DSP CKAP5 MTA1 MCM6 ABCE1 RGS20 POLR2D P2RY6 CHAF1B YIPF2 MCM10 DEPDC1 AP1G2 ETNK2 CEP72 GTF2IRD1 MB SLC5A3 E2F3 DNAJC10 SMG7 ENTPD7 MYO7A FGD6 MRPS12 SYNJ2 PSME3 NUP85 SSRP1 PSMD14 GTPBP4 TACC3 SHMT2 MDH2 COL5A1 EXOSC5 BARD1 LRP8 RFC4 KIF11 PRMT5 STAMBP TSPAN6 TOM1L1 COASY NET1 GNB5 CCT3 GTPBP2 RNPS1 F12 BUB1 DUS1L TUBG1 PRC1 DEPTOR FANCG XPO6 TCF3 SLC52A2 HOXA10 SPAG5 SLC1A4 PCLAF MRPS15 GYG2 YBX2 OTUB2 HSPD1 CYC1 CDC7 CLTC COPA LSM12 CNIH4 WDR77 EMC1 PTK7 TMEM156 SSR4 CIAPIN1 HSPB1 PREB HGS NELFA SLC25A1 PSAT1 FKBP14 IPO9 METAP1 IRAK1 PIGT TARS1 CCNE1 GFUS LRRC8E METTL1 TTF2 TMED9 SRPRB YY1 MARCKSL1 TOR3A ADAM15 KPNA1 SRP54 HROB LAPTM4B ADGRA3 ENO1 GPR37 NMU RIDA CTPS2 SLC5A6 ASNS TM7SF2 LSM5 FUT8 FKBP3 NABP2 PFDN6 UCHL5 SERPINH1 TCN1 TIMM9 YTHDF1 CRELD2 NDUFS1 LYPD3 TOP2A STIL AUP1 BCS1L DHTKD1 PRAF2 CEP43 P4HA1 GAPDH TKFC PLPP2 UBE2C TUBB2B SOX4 NUDT1 EIF4EBP1 SCRN1 THBS2 HDAC2 IPO4 COL11A1 H4C11 MCM7 SMC4 DNAJA3 HOXB7 ERGIC3 EPN3 CSE1L SKP2 TRIP13 FIRRM SOX11 RAB3B ERAL1 MRPL49 NFYA GCNT3 RAE1 FBXO5 PPM1G SLC39A4 ALG8 PSMD3 ZNF146 RPL26L1 OSMR GMPPA SND1 PSMA5 TPI1 POLR3D TPX2 SRM ZWILCH LIG3 CAND1 PTGES GOT2 PSMD4 TMEM186 TOMM34 NUP205 TIMM8A BANF1 IMP4 SLC25A22 TBL2 RPS6KB1 CCNE2 CIAO1 SLC25A13 PAFAH1B3 NR2F6 ZNF692 ZNF207 H1-0 MKI67 ALG6 POLDIP2 PIMREG MMACHC MCM3 SF3B4 PTBP1 CAPZB TMEM33 PCDH7 NUP107 KIF22 SUCO CDCA4 B4GALT2 PYCR1 IDH2 PSMB4 CEP55 SCG5 GMPS TIMELESS H2AC17 DLL3 PUS7 PSMD11 PUS1 DDX56 CPSF1 RANGAP1 DDB1 PARP2 UCK2 ADRM1 RBM28 PARP1 TIMM17B GALNT14 SINHCAF APRT NIPSNAP1 SUPT3H NPEPPS TRIB3 SPATS2 ZNF217 NF1 COPB2 SLC67A1 AURKB NEIL3 FOXE1 PHB1 DPH2 SLC50A1 CDC25A STX1A PPME1 RRM1 AP1S1 GREM1 BIRC5 RAB26 ACOT11 CAD CCNA2 GTPBP3 ASF1B POLR2H POLR1C TPMT ACP6 SHC1 NUP155 PTRH2 GUF1 MMP13 TUFM FBXL6 NOL11 CHEK2 COQ9 LDOC1 TTC3 ATIC CSTF2 RABIF ALG3 MCM4 CDH3 NDUFAB1 RUSC1 RAB5IF DAP3 HOMER3 TDP1 EIF2B2 IARS2 PCGF1 BCAS4 GOT1 COL5A2 ACOX1 EBNA1BP2 PSMD2 KPNA2 AMZ2 FNDC4 ACTR5 HPRT1 FKBP4 BUD23 STAU1 RAD54B GPSM2 SPATA20 RAD51AP1 CUL7 ETV4 MAD2L1 EIF2AK1 SOX12 PAK1 DONSON PPIF SBF1 PGM3 GAMT DARS1 LAD1 PLK4 GAD1 HSP90AB1 PSMD1 PITX1 DBNDD1 GGCX SGPL1 EIPR1 BUB1B RBBP8 LRRC42 EEF1E1 WDR46 SYNGR3 DBN1 E2F8 CDC20 ECT2 COPG1 EEF1A2 PNPO PYCR3 BOP1 DPAGT1 NLE1 PAXIP1 ALDOA B3GAT3 VDAC1 GANAB PMAIP1 AARS1 SUGCT POLE2 TMPRSS4 PSMB3 CBX3 SEZ6L2 CDC34 KIF15 PAICS PLAU PAK1IP1 PPAT MAP3K9 ABCB9 MAGED1 MRPS33 COIL MRPS10 BZW2 SLC35F2 FH DTX2 NONO CASK KLHL12 PEX13 LGR4 P4HB TMEM267 NOC2L HMGB3 STEAP3 AIFM1 NQO1 ATAD2 ZNHIT3 PAQR4 TROAP YWHAZ KIF4A EZH2 MRPL2 TRIT1 PPP2R5E NARF TIMP1 SLC39A14 CDCA8 NFE2L3 TTLL12 BPHL CLCN7 ABCF2 DDX39A B4GALT7 ISYNA1 LMNB1 NDC1 FKBP11 MIS18A VAPB POLB PLOD2 CARM1 LRRC20 PES1 NAT9 RAD51 GCAT CDK5 GSS PLK1 CCNB1 GFPT1 PABPC1 SIPA1L3 CENPU ARMC1 TMEM132A MRPL17 FOXM1 ALDH18A1 ITPA SAC3D1 B3GNT3 PHLDA2 FLNB NAT10 DPP3 CCT8 NOC3L PDIA4 P3H1 FAM50A BYSL NRDC KIF14 TOMM40 NCAPG2 H2BC9 SLC7A1 GORASP2 SNX13 PLOD1 PPP1R14B PCCB RFWD3 MRPL12 SLC2A4RG DNPH1 POLG2 CEP250 XPO1 SMUG1 ADNP ALKBH4 BCKDK KIF20A LMNB2 MMP10 FANCA VARS1 H2BC5 ZWINT STIP1 AGO2 ITGA2 SLC6A8 DNAJC9 RPP40 MED8 SEC61G PERP DLG5 CHEK1 KIF18A MMP12 ATP13A1 KCNN4 ILF2 TMED3 EPHB2 CNOT3 MGAT4B HAX1 WDR74 CDK4 ZNF239 MSH6 BRCA1 DTL SLC35B1 DKC1 KDELR2 CDC6 RAB15 KDELR3 INTS13 APOBEC3B CENPA UBE2H PDIA6 RRM2 KHDC4 RRS1 PLEK2 ABCF1 ZDHHC24 SCAMP3 FEN1 SLC25A10 WASF1 CHAF1A KIF2C GMDS RMI1 CP ILF3 PIAS3 PARPBP NETO2 HMGA1 C11orf24 SAR1B SPR PRKDC PCSK1N AHCY EIF4G1 ERO1A MRPS16 XKR8 PKM MRPL13 PTTG1 SULF1 MRPL42 FTSJ3 MTFR1 TYMS COMP SRPK1 SPC25 CHD1L MEST CDC5L STYXL1 CENPE STT3A CAPN1 NELFCD PRCC CENPM CKAP2 HMBS LRPPRC NEK2 TNFRSF12A MRM2 MTX2 RBBP4 ZFP69B SYTL2 JPT1 PFKP AAMP DARS2 CIT GPS1 LARP1 CPSF4 SMC2 CLNS1A UBE2S APEX1 AGA CCDC6 MRM1 CDKN2A SLC35C1 FUT2 ATP13A2 MRPS7 WDR45B SHCBP1 COA7 GDF15 NRIP3 TMCO1 MRPL58 RPA3 TFDP2 F2RL1 NPM3 GART SRD5A1 FASTK RIOX1 RECQL4 NVL USP39 SMYD3 COL3A1 PMM2 SORD ASPM CALU ACTL6A CDT1 MOSPD3 EFNA4 DPY19L1 ATP5PD ETNK1 USP32 SLC7A5 HMMR SEPHS2 NIT1 DIABLO WNT3 FRK CKS1B HSPA4 SNRPC TFB2M PC GSPT1 EHMT2 TRRAP LRRC15 THY1 WDR12 SMARCC1 CPSF6 SDF2L1 MARK2 TSPAN5 TRPC4AP SNF8 PABPC4 LDAF1 MRPL9 COCH PRDX4 TOMM70 NAPG SLC30A5 NSF NT5DC2 RGS17 PBK LIG1 C1GALT1 ZNF281 CST1 AHCTF1 NME4 TK1 SFXN1 TFAP2C CSTF3 RANBP1 NSUN5 CKAP4 PKMYT1 SMYD5 NUTF2 YARS1 NOL6 ZNF696 NDUFS8 HDGF GMNN TRIM28 PPP2R3B ZNF593 IARS1 TFAP2A XPOT MCM5 SKIC2 PSMB2 TTK POLR3C USP14 MTHFD2 NUP210 CANT1 KIFC1 MPZL1 CRABP2 AP1M2 DUS4L CCNB2 EFCAB11 BLM
